Paper: PMC12319242
Source: Rummagene, which extracts columns of genes from supplementary tables. Genes are given as human symbols even where the study used another organism, and not in the table's order.

Column: fphar-16-1614753.nxml-TABLE_2-SNP
Genes (6): ABCG1, CHST1, CYP3A4, CYP3A5, SLC28A3, SLC7A8

Column: Supplementaryfile3.xlsx-AllPatients-GENE; Supplementaryfile3.xlsx-EGroup-GENE; Supplementaryfile3.xlsx-IGroup-GENE; Supplementaryfile3.xlsx-PGroup-GENE
Genes (17): ABCC6, ABCC8, ABCG1, AKAP9, CHST1, CHST10, COMT, CYP3A4, CYP3A5, FMO3, GSTA4, GSTM3, PPARD, SLC28A3, SLC7A8, SLCO1B1, SULT1E1
